Source: Rummagene, which extracts columns of genes from supplementary tables. Genes are given as human symbols even where the study used another organism, and not in the table's order.

Genes (6): DLX6, COL9A3, RASGRP1, FAM161A, SCARF2, RD3
Column: 41598_2018_Article_29190.nxml--Gene_ID
Caption: other breeds, but is not currently represented in the CGR. In total, we found 1,7**4**  Examples of novel variants in six genes found in the Border and Bearded Collie contigsCOL9A3DLX6FAM161ARASGRP1RD3SCARF2

Paper: PMC6052005
